Paper: PMC12224554
Source: Rummagene, which extracts columns of genes from supplementary tables. Genes are given as human symbols even where the study used another organism, and not in the table's order.

Column: EJH-115-185-s001.docx-2-Mutation
Genes (14): TET2 SMC3 DNMT3A IDH1 SMC1A NRAS RIT1 IDH2 RAD21 KRAS STAG2 PTPN11 WT1 CBL
